Paper: PMC9160289
Source: Rummagene, which extracts columns of genes from supplementary tables. Genes are given as human symbols even where the study used another organism, and not in the table's order.

Column: 41467_2022_30641_MOESM3_ESM.xlsx-Table_S5-Unnamed_26
Caption: molecular mechanisms underlying the antiproliferative effect of KDM5B, we performed single-cell time-lapse microscopy of Cpd**1**  Supplementary Data 1
Genes (299): AARS1, ABHD11, ABHD2, ABHD5, ACAT2, ACO1, ACOX1, ACSL1, ADD3, AGPAT1, AGPS, ANLN, ANXA5, ARCN1, ARF3, ARHGEF2, ARSA, ASAH1, ASNS, ATP1A1, ATP1B1, ATP1B3, AUP1, AURKB, BAG5, BLVRB, BUD23, BYSL, C5orf22, CARS1, CAV1, CCNB1, CCND1, CD109, CD320, CD63, CD81, CDC42EP3, CDK2, CDK6, CERT1, CHID1, CKS1B, CKS2, CLCN3, CMAS, CNN3, COL19A1, COLGALT1, COPG1, COX6B1, COXFA4, CPNE3, CSDE1, CSRP1, CUTA, CYP27A1, CYP51A1, DCAKD, DCT, DDAH2, DDX39A, DDX46, DDX50, DHCR7, DNAJA1, DNAJB6, DNAJC3, DNASE2, DNMT1, DOCK10, DPH5, DSCC1, DUSP4, EDEM3, EIF3B, EIF3I, EIF4E, ELAC2, ENG, EPRS1, ESYT1, FAM3C, FARP2, FDFT1, FDPS, FDX1, FEN1, FKBP10, FKBP2, FLNB, FLRT3, FMN1, GABARAPL2, GALK1, GINS4, GLRX3, GNG7, GNS, GOLGA2, GPT2, GTF2I, HAT1, HK2, HMGCS1, HMOX1, HSD17B7, HSPA13, HSPA9, HUWE1, IARS1, ICAM1, IDI1, IGFBP2, IGFBP3, ILK, INPP5F, ISG20, ITGA3, ITGA5, ITGB1, ITGB5, ITM2C, JMJD6, KIDINS220, KIF4A, KIFC1, KPNA2, L1CAM, LAMA4, LIG1, LMAN1, LMF2, LONP1, LOXL3, MAGED2, MANF, MAP1B, MCM2, MCM3, MCM4, MCM5, MCM7, METTL15, MIA3, MINPP1, MKI67, MLLT1, MPC1, MPV17, MRM3, MSH6, MT-CO2, MTG1, MTHFD2, MTX2, MVD, MYO10, NAB2, NAPA, NCAPD3, NHERF1, NISCH, NNMT, NRP1, NT5DC1, NT5DC2, NUCB1, NUP50, OGA, P4HA1, P4HA2, PARN, PBK, PCDH7, PCK2, PCNA, PDE6D, PDIA4, PDK3, PDLIM4, PEG10, PHGDH, PHLDA2, PLAT, PLEC, PLIN2, PLOD1, PLOD3, PMPCA, POLD1, PPIC, PQBP1, PRRC2A, PSAP, PSAT1, PSPH, PTPRZ1, PUF60, PUM3, PYCR1, QSOX2, RACGAP1, RBBP4, RBBP7, RBM15, RBMS1, RCC2, RETSAT, RFC2, RFC4, RFC5, RHOC, RMDN1, RNF213, RPL36, RPL8, RPRD1A, RPS11, RPS18, RPS21, RPS6KA5, RPTOR, RRM1, RRM2, RRP9, SAAL1, SDHA, SDHAF3, SDHB, SDSL, SEC24A, SEC24D, SEC31A, SERPINA3, SERPINH1, SGPL1, SHCBP1, SIAE, SLC12A9, SLC25A11, SLC38A1, SLC38A2, SLC3A2, SLC43A3, SLC67A1, SLC7A1, SMIM20, SNTB1, SNX5, SORCS1, SORT1, SPATS2L, SQLE, SRI, ST3GAL4, ST3GAL6, STRAP, STT3B, SUGP2, SUMF2, SUN2, SUPT4H1, SUPT5H, SVIP, TAP2, TAX1BP1, TBC1D7, TCAF1, TES, TGM2, THADA, TIMMDC1, TIMP2, TJP2, TK1, TMEM165, TMEM263, TMEM97, TMF1, TNC, TYMS, UAP1, UBAP2, UBE2C, UBE2G2, UBE2J1, UBE2S, UBR7, UHRF1, UPP1, VDAC1, WARS1, WASHC4, WDHD1, XPOT, YARS1, YME1L1, ZNF326

Column: 41467_2022_30641_MOESM4_ESM.xlsx-72h_Cpd1_WM3734-Unnamed_1
Caption: chemical KDM5B induction models (Tet-On 3G and Cpd1) head-to-head. WM3734Tet3G-KDM5B cells were treated for **2**  Supplementary Data 2
Genes (616): A4GALT, AARS1, ABAT, ACSF2, ACSS3, ADAM19, ADAMTS13, ADAMTS7, ADAMTSL4, ADAT3, ADGRD1, ADM2, ADM5, ADORA1, ADRA1B, ADSS1, AIG1, AJM1, AKNA, ALDH6A1, AMH, AMOTL2, ANGPTL4, ANKRD24, ANKRD35, ANLN, AP3B2, APOBEC3F, ARHGAP11A, ARHGAP11B, ARHGAP33, ARHGDIB, ARHGEF2, ARRDC3, ARSG, ASNS, ASPM, ASS1, ASTN2, ATAD2, ATF3, ATF4, ATF5, AURKB, BACE2, BAIAP2L2, BCAS4, BDKRB2, BDNF, BEND4, BEND6, BEST1, BEX1, BEX2, BEX4, BFSP1, BGN, BIRC5, BLM, BLVRB, BORCS8-MEF2B, BRICD5, BRIP1, BST1, BUB1, BUB1B, C1QTNF1, C1QTNF2, C1S, C1orf159, C4orf36, C5, CABLES1, CACNA1A, CALHM5, CALML4, CAMKK1, CAPN15, CARF, CARS1, CASP1, CASS4, CBS, CCDC102B, CCDC122, CCDC170, CCDC180, CCDC191, CCDC81, CCNA2, CCNB2, CCND2, CCNE2, CCNF, CCPG1, CCT6B, CD55, CDC25A, CDC25C, CDC42EP1, CDC45, CDCA2, CDCA3, CDCA5, CDCA8, CDCP1, CDK1, CDK15, CDKN2C, CDT1, CEBPD, CEBPG, CENPA, CENPE, CENPF, CENPM, CENPW, CEP55, CEP70, CFAP263, CFAP68, CHAC1, CHAF1A, CHEK1, CHTF18, CIART, CILP2, CKB, CLEC11A, CLEC2B, CLEC3B, CLIC6, CLSPN, CMKLR2, CNIH2, COL11A1, COL1A1, COL1A2, COL22A1, COL3A1, COL5A2, COL5A3, COL8A1, COLEC12, CPA4, CPAP, CREB3L1, CROCC, CSDC2, CTH, CTXN1, CYB5R2, CYP26B1, CYRIA, CYS1, DDIAS, DDIT3, DDIT4, DDR2, DENND2A, DEPDC1, DEPP1, DGKI, DHRS3, DIAPH3, DKK1, DNAI4, DNAJA4, DNAJB9, DOCK2, DOK3, DOT1L, DPH5, DRC3, DRC9, DTL, DUSP15, E2F1, E2F2, E2F8, ELN, EML5, EPHX2, EPRS1, EPS8L2, ERAP2, ERCC6L, ESCO2, ESPL1, ESRRG, EXO1, FAM110A, FAM111A, FAM111B, FAM149B1, FAM167A, FAM167B, FAM180A, FAM227B, FANCA, FANCB, FAT3, FBLIM1, FBXO10, FBXO36, FBXO43, FBXO5, FCGRT, FEN1, FES, FLRT1, FOSL1, FOXM1, FRAS1, FRMPD4, GADD45B, GBP4, GCAT, GDPGP1, GFRA1, GGACT, GGH, GINS1, GINS2, GINS3, GLT8D2, GPAT2, GPR155, GPT2, GRAMD1B, GREM2, GRIK2, GRIK5, GTSE1, GYPC, H1-10, H1-2, H2AC18, H2AX, HAUS8, HDAC9, HERPUD1, HHIP, HJURP, HOXB5, HOXB9, HR, HROB, HSPA13, HTR2B, HVCN1, IARS1, ICA1, IDUA, IFRD1, IL13RA2, IL21R, INSR, INSYN2B, INTU, IQGAP3, IRAG1, ISG20, JDP2, JUP, KCNAB2, KCNG1, KCTD16, KDM7A, KIAA0825, KIAA1614, KIF11, KIF18B, KIF20A, KIF22, KIF23, KIF24, KIF2C, KIF4A, KIF4B, KIFC1, KIRREL3, KLF15, KLHDC1, KLHL3, KNL1, KRCC1, KRT15, KRT80, LAMA1, LARP6, LASP1NB, LBH, LIG1, LMNB1, LOX, LRP1B, LRRC15, LRRC17, LRRC32, LRRC45, LRRC75B, LRRCC1, LURAP1L, LYNX1, LYPD1, LYRM9, MAD2L1, MAMDC4, MAOB, MAP1B, MAP3K6, MAP3K7CL, MASTL, MATN3, MCM10, MCM2, MCM4, MCM5, MCM7, MCMDC2, MDK, MELK, MERTK, MGAT5B, MGLL, MKI67, MLH3, MME, MMP8, MND1, MPI, MPP4, MSTN, MTFR2, MTHFD2, MXRA5, MYB, MYBL1, MYBL2, MYEOV, MYO15B, MYO18A, MYORG, NCAPG, NCAPH, NCAPH2, NEK2, NEURL1B, NFIL3, NMB, NME5, NMNAT1, NMRK1, NPTX1, NR4A3, NRGN, NRIP1, NRM, NRP1, NRROS, NSD2, NTF3, NUF2, NUPR1, NUSAP1, NUTM2D, NYNRIN, OAS3, ODAD4, OLFML2B, OPN3, OPRL1, ORC1, ORC6, PABPC1L, PABPC5, PAMR1, PAPSS2, PASK, PBK, PCDH1, PCDHB7, PCK2, PCLAF, PCNA, PDE7B, PGPEP1, PHACTR1, PHETA2, PHYKPL, PIF1, PIGZ, PINLYP, PITPNM3, PJVK, PKD1L2, PKMYT1, PLA2G6, PLAT, PLCL1, PLK1, PLK4, PLPP4, PLTP, PMAIP1, PODXL, POLD1, POLE, POLE2, POLN, POLQ, PPFIA4, PPM1M, PRC1, PRDM8, PRELP, PRKAB2, PRKG1, PROM1, PRSS53, PSAT1, PSG4, PSG5, PSG9, PSMC3IP, PSPH, PTGIR, PTK2B, PTP4A3, PTPRZ1, PYCR1, RAB17, RAB26, RAB39B, RAB3B, RAB7B, RAD51, RAD51AP1, RAD54L, RASGRP3, RASIP1, RBKS, RBL1, RCAN1, RECQL4, RFTN2, RGCC, RGS2, RGS4, RIMS3, RMI2, RNF112, RNF215, RPS6KA2, RRM2, RSPH9, RTKN2, S100A4, S1PR1, S1PR3, SACK1D, SARDH, SCG5, SCRG1, SDK2, SDSL, SECTM1, SEMA3C, SEMA3E, SEMA3F, SERPINA3, SERPINB2, SERTAD4, SESN2, SH3RF2, SHC2, SHCBP1, SHMT2, SKA3, SLC16A14, SLC16A3, SLC16A6, SLC16A9, SLC22A15, SLC2A10, SLC37A2, SLC38A4, SLC40A1, SLC43A2, SLC43A3, SLC44A2, SLC6A17, SLC6A6, SLC6A9, SLC7A11, SLC9A7, SLC9A9, SLCO4A1, SLFN12, SLFN5, SLIT2, SLITRK6, SMIM14, SNCAIP, SOCS3, SOD3, SPAG5, SPC24, SPC25, SPEF2, SPTBN4, ST6GALNAC2, STC1, STC2, STIL, STON1, STON1-GTF2A1L, STX11, STYXL1, SYT1, TACC3, TBX19, TBX4, TCF19, TEDC2, TF, TGFB2, TGM2, THAP8, THNSL2, THSD1, THSD7A, THTPA, TICRR, TINCR, TK1, TLCD2, TM4SF18, TM6SF1, TM7SF2, TMEM132B, TMEM169, TMEM178A, TMEM200B, TMEM240, TMEM26, TMEM35A, TMEM35B, TMEM86B, TMEM8B, TNFRSF12A, TNFRSF1B, TNFSF4, TONSL, TPX2, TRERF1, TRIB3, TRIM34, TRIP13, TROAP, TRPA1, TRPM3, TRPV2, TSPYL2, TTC39B, TTK, TTLL1, TUBE1, TVP23C-CDRT4, TYMS, UBAP1L, UBE2C, UHRF1, ULBP1, UNC5B, VCAN, VDR, VEGFA, VGF, WARS1, WDR31, WDR62, WDR90, WFDC1, WNT9A, XPOT, XRCC2, XYLT1, YARS1, ZFHX2, ZKSCAN7, ZNF107, ZNF22, ZNF233, ZNF277, ZNF311, ZNF334, ZNF367, ZNF404, ZNF425, ZNF460, ZNF519, ZNF546, ZNF554, ZNF558, ZNF585B, ZNF610, ZNF627, ZNF674, ZNF677, ZNF711, ZNF799, ZNF853, ZSCAN18, ZWINT

Column: 41467_2022_30641_MOESM4_ESM.xlsx-72h_Cpd1_CSM152-Unnamed_1
Caption: chemical KDM5B induction models (Tet-On 3G and Cpd1) head-to-head. WM3734Tet3G-KDM5B cells were treated for **2**  Supplementary Data 2
Genes (332): ADAMTS4, ADGRL3, ADM, ALDH1A1, ANLN, ANO4, APOBEC3B, APOE, ARHGAP11A, ARHGAP4, ARPP21, ART3, ASF1B, ASPM, ATAD5, AUNIP, AURKB, AXIN2, B3GNT7, B4GALNT3, BACE2, BACH2, BCL2A1, BIRC3, BIRC5, BLACAT1, BLM, BRCA2, BUB1, BUB1B, C11orf87, C1orf226, C4B, CA8, CCBE1, CCDC102B, CCDC18, CCN4, CCN5, CCNB1, CCNB2, CCNE2, CCNF, CD200, CD274, CDC20, CDC25C, CDC45, CDCA2, CDCA3, CDCA5, CDCA8, CDH18, CDK1, CDKL1, CDKN1C, CEBPD, CEMIP, CENPA, CENPE, CENPF, CENPI, CENPM, CENPU, CENPW, CEP55, CERS4, CFI, CIP2A, CKAP2L, CLSPN, COL14A1, COL22A1, COL9A3, CORO1A, CX3CL1, CXADR, CYGB, CYP1B1, CYP26B1, DAB1, DDIAS, DEPDC1, DEPDC1B, DEPP1, DEPTOR, DHRS3, DLGAP5, DMC1, DTL, E2F2, E2F8, EDNRB, EFEMP1, EFHD1, EML5, ENHO, EPAS1, EPHX2, EPS8L1, ERCC6L, ESCO2, ESPL1, FAM111B, FAM13C, FAM43A, FANCD2, FBXL16, FCGR2A, FCRLA, FGL2, FLRT2, FRMPD3, FTH1, GABARAPL1, GAD1, GATA6, GDF15, GINS2, GNAO1, GNG4, GPC4, GPM6B, GPRC5A, GREB1, GRPR, GTSE1, HAPLN3, HBE1, HBEGF, HEG1, HES1, HHIP, HJURP, HLA-DMA, HLA-DMB, HMGA2, HMMR, HMOX1, HRK, HTR2B, IFI30, IFITM1, IL16, IL6, IL6R, INKA2, IQGAP2, IQGAP3, ITGB8, ITIH5, JAG1, KCNE4, KCNK2, KCNN2, KIF11, KIF14, KIF15, KIF18B, KIF20A, KIF20B, KIF26B, KIF2C, KIF4A, KIFC1, KLF15, KLHL14, KNL1, KRT15, L1CAM, L3MBTL4, LAMB1, LDLRAD4, LMCD1, LMNB1, LONRF3, LRATD2, MAD2L1, MAN1C1, MCM10, MCOLN3, MDGA1, MEGF10, MEX3B, MIA, MICOS10-NBL1, MKI67, MMP16, MN1, MPPED2, MT1X, MTFR2, MTUS1, MUC19, MYB, MYBL2, MYO15B, MYPN, NANOS1, NCAPG, NCAPH, NDC80, NEK10, NEK2, NFATC2, NOS1AP, NRG2, NUF2, NUP210, NUSAP1, OIP5, ORC1, OTULINL, P2RY1, PAPPA, PBK, PCDHAC2, PCLAF, PCYT1B, PDGFD, PDK4, PIMREG, PIR, PKDCC, PLAT, PLEKHH2, PLK1, PLK4, PLXDC1, PMAIP1, PODNL1, PODXL, POLE2, POLQ, PRC1, PRDM6, PRR11, PRSS35, PSD2, PTGES, PTGIS, PTPRB, PTTG1, RAB11FIP4, RAD54B, RAD54L, RAP1GAP2, RARB, RASL11A, RDH10, RDH5, RENBP, RFC3, RGMA, RGMB, RGS2, RGS4, ROR2, RRM2, RUMY3, SAPCD2, SCARA5, SCRG1, SEMA3D, SEMA7A, SERPINB7, SGO1, SHCBP1, SHROOM2, SIK1, SKA1, SKA3, SLC12A8, SLC14A1, SLC24A4, SLC25A27, SLC35F1, SLC37A2, SLC39A8, SLC40A1, SLC7A11, SLC7A7, SLC7A8, SLCO4A1, SLCO5A1, SLITRK6, SNX10, SNX22, SORBS2, SOX11, SOX4, SPAG5, SPC25, SPRY1, ST6GALNAC5, STC1, STIL, STK32A, STON1, TBX6, TGFA, TGFB2, TGFB3, THBS2, THRB, TICRR, TMEM132B, TMEM140, TMEM158, TNFRSF11A, TNXB, TOP2A, TOR4A, TPX2, TRABD2B, TRAPPC6A, TRIP13, TROAP, TRPM3, TRPM8, TSPAN33, TTK, TXNRD1, UBE2C, UNC80, VASH2, VLDLR, WDR62, WNT10B, ZNF367, ZNF503, ZWINT
